Paper: PMC12243847
Gene lists read by software from the paper's tables and supplementary files (Rummagene). Names were converted to human gene symbols, whatever the organism studied; row order is not kept.

Column: RA-015-D5RA03383G-s001.pdf-3-Ato_4_1
Genes (6): C12orf57, C2, C4A, C6, C7, C9
